Paper: PMC5155150
Source: Rummagene, which extracts columns of genes from supplementary tables. Genes are given as human symbols even where the study used another organism, and not in the table's order.

Column: ncomms13602-s2.xlsx-RAW-Unnamed_6
Caption: Supplementary Data 1Processed MS data and complete gene lists that are depicted in Fig.5b and c
Genes (280): ACTBL2, ACTG1, ACTN1, ACTN4, ADA, ADAM10, ADAM15, ADAMTS19, ADAMTS7, ADAMTS8, ADAR, ADISSP, ADNP, AEBP1, AGA, AGRN, AIMP1, AKR1A1, AKR1B1, ALAD, ALDOA, ALPL, ANOS1, APOE, APOH, APP, APPL1, ARG1, ARHGDIA, ASAH1, ATRN, ATXN10, AZGP1, B2M, BTD, C1QBP, C1QTNF4, CA2, CALCA, CALR, CAT, CCN2, CD109, CD59, CD9, CELF2, CER1, CFAP298, CFDP1, CFI, CFL1, CFL2, CKB, CLEC11A, CLIC1, CLU, CNOT1, CNPY2, COL14A1, COL18A1, COL1A1, COL1A2, COL6A2, COPA, CPE, CPNE3, CPOX, CPPED1, CPS1, CPSF6, CPSF7, CPVL, CPXM1, CST3, CSTA, CSTB, CTSB, CTSC, CTSD, CTSL, CTSV, CTSZ, CXADR, CXCL12, CXCL5, CYTL1, DAG1, DDB1, DKK1, DPYSL3, EEF1A1, EFEMP1, EIF2A, EIF2AK2, ENO1, ENO2, ENO3, F11R, FABP3, FAU, FBLN1, FBN1, FGF19, FGF2, FLT1, FN1, FSTL1, FUCA2, GAL, GATD3, GCA, GCAT, GCC2, GCHFR, GCLC, GCSH, GDF1, GDF15, GFUS, GGH, GNB2, GPC1, GPC2, GPC3, GPC4, GPC6, GPI, GPRC5B, GPX3, GRPEL1, GSTP1, GUSB, HAPLN3, HDGF, HDGFL2, HDGFL3, HMGB2, HPD, HPRT1, HPX, HSPA8, HSPB1, HSPD1, HSPG2, HTRA1, IDE, IFT25, IGF2BP1, IGF2BP2, IGF2BP3, IGF2R, IGFBP2, IGFBP4, IGFBP6, IL17C, IRF2BPL, JAM3, KLHL7, KRT18, KRT2, KRT23, LAMA1, LAMA5, LAMB1, LAMC1, LEFTY1, LEFTY2, LGALS1, LGALS3BP, LMAN2, LOXL2, LTBP1, LTBP4, LYZ, MAN2B1, MCAM, MDH1, MFGE8, MIF, MMP25, MSN, NAMPT, NAXE, NECTIN2, NELL2, NODAL, NUCB1, OGN, PCOLCE, PCOLCE2, PCSK1, PCSK1N, PCSK9, PDGFA, PLA2G3, PLAU, PLTP, PODXL, PODXL2, PPIA, PPT1, PRDX1, PRDX4, PRDX5, PRDX6, PROCR, PROM1, PRSS8, PSAP, PTN, PTX3, PXDN, RACK1, RBMX, RBMXL1, RBP4, RDX, RNASET2, S100A11, S100A13, S100A8, S100A9, SDCBP, SELENBP1, SEMA3F, SEMA4C, SERPINA12, SERPINA5, SERPINB1, SERPINB6, SERPINB9, SERPINC1, SERPINE1, SERPINE2, SERPINF1, SERPING1, SERPINH1, SERPINI1, SFN, SFRP1, SFRP2, SH3BGRL, SH3BGRL2, SH3BGRL3, SMARCA4, SNCA, SOD1, SOD3, SORD, SORL1, SPARC, SPINT1, SPON1, STC1, STC2, TAC1, TCN2, TF, TFAM, TFRC, TGFBI, THBS1, THBS4, TIMM8B, TIMP1, TIMP2, TNFRSF12A, TNFRSF8, TPI1, TPT1, TST, TSTD1, TTR, UBA52, VASN, VCAN, WFDC2, XDH, YARS1, YWHAZ

Column: ncomms13602-s2.xlsx-list_of_EC_proteins-AHSG
Caption: Supplementary Data 1Processed MS data and complete gene lists that are depicted in Fig.5b and c
Genes (1212): A1BG, A2ML1, ABCA3, ABI3BP, ACE, ACE2, ACHE, ACP3, ACTA1, ACTA2, ACTB, ACTBL2, ACTC1, ACTG1, ACTG2, ACTN1, ACTN4, ADA, ADA2, ADAM9, ADAMTS13, ADAMTS20, ADAMTS3, ADAMTS4, ADAMTS9, ADIPOQ, ADM, ADNP, AEBP1, AFM, AFP, AGA, AGER, AGR2, AGRN, AGRP, AGT, AHSG, AIFM2, AIMP1, AKR1A1, AKR1B1, ALAD, ALB, ALDH3A1, ALDOA, ALOX5, ALPL, AMBP, AMH, AMN, AMY1A, AMY2A, ANG, ANGPT1, ANGPT2, ANGPT4, ANGPTL1, ANGPTL2, ANGPTL3, ANGPTL4, ANOS1, ANPEP, ANXA1, ANXA13, ANXA2, AOC1, APCS, APELA, APLN, APOA1, APOA4, APOA5, APOB, APOC2, APOC3, APOD, APOE, APOH, APOL1, APOL4, APOO, APP, AREG, ARG1, ARHGDIA, ARSG, ARTN, ASAH1, ASIP, ATP4A, ATRN, ATXN10, AVP, AXL, AZGP1, AZU1, B2M, B4GALT1, BCAN, BDNF, BGLAP, BIVM, BLOC1S1, BMP1, BMP10, BMP15, BMP2, BMP3, BMP4, BMP5, BMP6, BMP7, BMP8A, BMP8B, BMPER, BMPR2, BPI, BPIFA1, BPIFB1, BPIFB2, BPIFC, BTC, BTD, BTN1A1, C1QBP, C1QC, C1QL4, C1QTNF1, C1QTNF12, C1QTNF2, C1QTNF3, C1QTNF4, C1QTNF6, C1QTNF7, C1RL, C2, C3, C4A, C4B, C4BPA, C4BPB, C4B_2, C5, C6orf58, C8A, C8B, C9orf72, CA2, CA6, CABP1, CALCA, CALR, CAMP, CARTPT, CAT, CBLN2, CBLN3, CBLN4, CBR3, CCBE1, CCK, CCL1, CCL11, CCL13, CCL14, CCL15, CCL16, CCL17, CCL18, CCL19, CCL2, CCL20, CCL21, CCL22, CCL23, CCL24, CCL25, CCL26, CCL27, CCL28, CCL3, CCL3L1, CCL4, CCL4L1, CCL5, CCL7, CCL8, CCN2, CCN4, CCN5, CCN6, CD109, CD14, CD36, CD40, CD40LG, CD59, CD5L, CD63, CD70, CD9, CDH13, CDK13, CEACAM16, CEACAM6, CEACAM8, CEL, CEP164, CER1, CES1, CES2, CES3, CES4A, CES5A, CETP, CFAP58, CFB, CFD, CFH, CFHR1, CFHR3, CFI, CFL1, CFL2, CFP, CHEK1, CHI3L1, CHI3L2, CHIA, CHID1, CHIT1, CHRD, CHRDL2, CILP, CKB, CKLF, CLCA1, CLEC11A, CLEC3B, CLIC1, CLU, CMA1, CMTM1, CMTM2, CMTM3, CMTM4, CMTM5, CMTM6, CMTM7, CMTM8, CNOT1, CNP, CNTF, COL12A1, COL14A1, COL15A1, COL18A1, COL1A1, COL1A2, COL20A1, COL25A1, COL2A1, COL3A1, COL6A2, COL6A3, COL7A1, COLQ, COMP, COPA, CORT, CP, CPA1, CPA2, CPA3, CPA4, CPA5, CPA6, CPAMD8, CPB1, CPB2, CPN1, CPNE9, CPO, CPQ, CPXM1, CPXM2, CREG1, CRELD2, CRH, CRHBP, CRIPTO, CRISP1, CRISP2, CRISP3, CRLF1, CRP, CRTAP, CSF1, CSF2, CSF3, CSN1S1, CSN2, CSN3, CST1, CST2, CST3, CST4, CSTA, CSTB, CTBS, CTF1, CTHRC1, CTRB1, CTRB2, CTRL, CTSB, CTSC, CTSD, CTSF, CTSG, CTSH, CTSK, CTSL, CTSO, CTSS, CTSV, CTSW, CTSZ, CX3CL1, CXADR, CXCL1, CXCL10, CXCL11, CXCL12, CXCL13, CXCL14, CXCL16, CXCL2, CXCL3, CXCL5, CXCL6, CXCL8, CXCL9, CYTL1, DAG1, DCN, DDB1, DDR1, DEFA1, DEFA3, DEFA4, DEFA5, DEFA6, DEFB1, DHH, DIPK2A, DKK1, DKK2, DKK3, DKKL1, DLG3, DLK1, DMBT1, DMKN, DMXL2, DPEP1, DPT, DPYSL3, DSCAML1, DYNC2I1, EBI3, ECM1, ECRG4, EDDM3A, EDN1, EDN2, EDN3, EEF1A1, EFEMP1, EGF, EGFL6, EGFL7, EGFR, EIF2A, ELANE, ELFN2, ELOA, ENDOU, ENG, ENO1, ENO2, ENO3, ENOX1, ENOX2, ENPP1, ENPP2, ENTPD6, EPGN, EPO, EPPIN, ERAP1, ERBB3, EREG, ERFE, ERVH48-1, ESF1, EZR, F11, F12, F2, F3, F5, F7, F8, F9, FABP3, FAM184A, FAM20C, FAM3B, FAP, FASLG, FAU, FBLN1, FBLN5, FBN1, FBRS, FETUB, FGA, FGB, FGF1, FGF10, FGF12, FGF16, FGF17, FGF18, FGF2, FGF22, FGF23, FGF5, FGF6, FGF7, FGF8, FGF9, FGFBP1, FGFBP2, FGG, FJX1, FKRP, FKTN, FLRT1, FLRT2, FLRT3, FLT1, FLT3LG, FMOD, FN1, FREM3, FRMD4B, FRMD7, FRZB, FSTL1, FSTL3, FUCA2, FURIN, GAL, GAS6, GAST, GC, GCG, GCNT1, GDF1, GDF10, GDF11, GDF15, GDF2, GDF3, GDF5, GDF6, GDF7, GDF9, GFRA4, GGH, GGT1, GH1, GHR, GHRH, GHRL, GIP, GLDN, GLE1, GNB2, GNL1, GNL3, GNLY, GNRH1, GNRH2, GOLM1, GPC1, GPC2, GPC3, GPC4, GPC5, GPC6, GPI, GPLD1, GPR15LG, GPRC5B, GPX3, GPX5, GREM1, GREM2, GRN, GRP, GSN, GSTP1, GUSB, H2BC11, H2BC12, H2BC12L, H2BC21, HABP2, HAMP, HAPLN3, HBEGF, HDGF, HFE, HGF, HGFAC, HILPDA, HJV, HLA-DRB1, HMGB1, HMGB2, HMOX1, HMSD, HP, HPX, HSPA8, HSPB1, HSPD1, HSPG2, HTRA1, HYAL1, IAPP, IBSP, ICAM1, ICAM4, IDE, IFNA1, IFNA10, IFNA13, IFNA14, IFNA16, IFNA17, IFNA2, IFNA21, IFNA4, IFNA5, IFNA6, IFNA7, IFNA8, IFNAR2, IFNB1, IFNE, IFNG, IFNK, IFNL1, IFNL2, IFNL3, IFNL4, IFNW1, IGF1, IGF2, IGFALS, IGFBP1, IGFBP2, IGFBP3, IGFBP4, IGFBP5, IGFBP6, IGFBP7, IGFL1, IGFL4, IGL, IHH, IK, IL10, IL11, IL12A, IL12B, IL13, IL13RA2, IL15, IL15RA, IL16, IL17A, IL17B, IL17C, IL17D, IL17F, IL18, IL18BP, IL19, IL1A, IL1B, IL1R1, IL1RN, IL2, IL20, IL21, IL22, IL22RA2, IL24, IL25, IL26, IL27, IL3, IL31, IL32, IL33, IL33R, IL34, IL36A, IL36B, IL36G, IL36RN, IL37, IL38, IL4, IL4R, IL5, IL5RA, IL6, IL6R, IL6ST, IL7, IL9, IL9R, INA, INHA, INHBA, INHBB, INHBC, INHBE, INS, INSL3, INSL4, IRF2BPL, ITGAM, ITM2B, JAM3, JCHAIN, KAT2A, KATNIP, KCP, KDSR, KISS1, KIT, KITLG, KL, KLHL17, KLHL34, KLK11, KLK12, KLK13, KLK14, KLK3, KLK5, KLK6, KLK8, KLKB1, KNG1, KRIT1, KRT1, KRT10, KRT2, KRT31, KRT33A, KRT33B, KRT34, KRT35, KRT78, KRT81, KRT83, KRT85, KRT86, KRT9, LACRT, LALBA, LAMA1, LAMA5, LAMB1, LAMC1, LAMC2, LAMP2, LBP, LCAT, LCN1, LCN2, LCP1, LECT2, LEFTY1, LEFTY2, LEP, LGALS1, LGALS3, LGALS3BP, LGALS7, LGALS8, LGI1, LGI4, LIF, LILRB2, LIME1, LIPC, LIPG, LIPH, LIPI, LMAN2, LMCD1, LOX, LOXL1, LOXL2, LOXL3, LOXL4, LPL, LPO, LRG1, LRIG3, LRRC17, LRRC4C, LRRK2, LTA, LTB, LTBP2, LTBP4, LTF, LUM, LY86, LY96, LYPD3, LYZ, MAN2B1, MASP1, MBL2, MCAM, MCF2L, MDGA1, MDH1, MECP2, MELTF, MEP1A, MEP1B, MERTK, METRN, METRNL, MFGE8, MFNG, MIA, MICA, MIF, MISO1, MMEL1, MMP10, MMP13, MMP2, MMP20, MMP3, MMP7, MMP8, MMP9, MMRN2, MOV10, MPO, MRGPRD, MROH7, MRPL18, MS4A1, MSLN, MSMB, MSMP, MSN, MST1, MSTN, MT3, MTCL1, MTCL2, MTCL3, MTHFD2, MTMR4, MTUS1, MUC1, MUC13, MUC16, MUC4, MUC5AC, MUC5B, MYDGF, MYOC, NAMPT, NAPSA, NAXE, NBL1, NCOA5, NDP, NDUFAF7, NELL2, NENF, NLGN1, NLGN2, NLGN3, NLGN4X, NLGN4Y, NODAL, NOG, NPFF, NPPA, NPPB, NPPC, NPY, NRG1, NRG2, NRG3, NRG4, NRP1, NUCB1, NUCB2, OAS3, OGN, OLFM1, OLFM3, OLFM4, OPRPN, ORM1, ORM2, OSM, OSTN, OTOG, OTOP1, OXT, PATE2, PATE4, PCDH15, PCOLCE, PCSK1, PCSK1N, PCSK2, PCSK4, PCSK5, PCSK6, PCSK9, PDE4C, PDGFA, PDGFB, PDGFC, PDZD7, PECAM1, PF4, PF4V1, PGC, PGF, PI16, PIGR, PIP, PKHD1L1, PLA2G1B, PLA2G2A, PLA2G3, PLA2G6, PLAT, PLAU, PLBD1, PLEKHH3, PLG, PLTP, PLXDC1, PMPCA, PNLIPRP1, PNLIPRP2, PODN, PODXL, POMC, PON1, PON3, POP1, POSTN, POTEE, POTEF, POTEI, POTEJ, PPBP, PPFIBP2, PPIA, PPP1R1A, PPT1, PPY, PRDX1, PRDX4, PRDX5, PRDX6, PRF1, PRG4, PRH1, PRKAG2, PRKAG3, PROC, PROM1, PROS1, PRR4, PRSS1, PRSS2, PRSS3, PRSS33, PRSS8, PRTG, PRTN3, PSAP, PSPN, PTGDS, PTGIS, PTH, PTHLH, PTN, PTPRR, PTX3, PVR, PXDN, PXDNL, PYY, QSOX1, QSOX2, RAB11FIP4, RALGAPA2, RAMP1, RBBP8NL, RBMX, RBP3, RBP4, RDX, REG3A, RELN, REN, RETN, RNASE3, RNASET2, RNLS, RNPEP, RPL39, RPS27A, RS1, RSPO1, RSPO2, RSPO3, RSPO4, RTN3, S100A11, S100A13, S100A4, S100A8, S100A9, S100B, SAA1, SAA2, SAA4, SAAL1, SCG2, SCGB1A1, SCGB1D1, SCGB1D2, SCGB2A1, SCGB3A1, SCRG1, SCT, SCUBE1, SDCBP, SDF2, SECTM1, SELE, SELENBP1, SELENOP, SELP, SEMA3C, SEMA3E, SEMA3F, SEMA4C, SEMA4D, SEMG1, SEMG2, SERPINA1, SERPINA10, SERPINA11, SERPINA12, SERPINA2, SERPINA3, SERPINA4, SERPINA5, SERPINA6, SERPINA7, SERPINA9, SERPINB1, SERPINB10, SERPINB11, SERPINB12, SERPINB13, SERPINB2, SERPINB3, SERPINB4, SERPINB5, SERPINB6, SERPINB7, SERPINB8, SERPINB9, SERPINC1, SERPIND1, SERPINE1, SERPINE2, SERPINE3, SERPINF1, SERPINF2, SERPING1, SERPINH1, SERPINI1, SERPINI2, SEZ6, SFN, SFRP1, SFRP2, SFRP4, SFRP5, SFTPA1, SFTPA2, SFTPB, SFTPC, SFTPD, SH3BGRL, SHH, SIAE, SIL1, SIPA1L3, SLF2, SLIT1, SLIT2, SLIT3, SLPI, SLURP1, SMARCA4, SMPD1, SMPDL3A, SMPDL3B, SMR3B, SNCA, SOD1, SOD3, SORD, SORL1, SOST, SOSTDC1, SPARC, SPARCL1, SPINK1, SPINT1, SPN, SPOCK1, SPOCK3, SPON1, SPON2, SPP1, SPTBN2, SPX, SRGN, SRPX2, SSC5D, SSH2, SST, ST14, STAG3, STC1, STC2, STOM, STX2, STX4, SULF1, SULF2, SUPT20HL2, TAC1, TAC3, TAC4, TACSTD2, TCN1, TCN2, TCTN1, TF, TFF1, TFF2, TFPI, TFRC, TG, TGFA, TGFB1, TGFB2, TGFB3, TGFBI, TGFBR3, TGS1, THBD, THBS1, THBS4, THNSL2, THPO, TIMM8B, TIMP1, TIMP2, TIMP3, TIMP4, TINAG, TINAGL1, TLE2, TMC8, TMPRSS6, TNC, TNF, TNFAIP2, TNFRSF11B, TNFRSF1A, TNFRSF6B, TNFRSF9, TNFSF10, TNFSF11, TNFSF12, TNFSF12-TNFSF13, TNFSF13, TNFSF13B, TNFSF14, TNFSF15, TNFSF18, TNFSF4, TNFSF8, TNFSF9, TNXB, TPI1, TPO, TPSAB1, TPT1, TRIM75, TSKU, TSLP, TST, TTBK2, TTR, TUT4, TWSG1, UBA52, UBB, UBC, UBN2, UCMA, UCN2, UCN3, ULBP2, UMODL1, USPL1, UTP11, UTS2, VASH1, VASN, VCAM1, VCAN, VEGFA, VEGFB, VEGFC, VEGFD, VGF, VPREB3, VSTM1, VTN, VWA1, VWA2, VWC2, VWC2L, WFDC1, WFDC2, WNT1, WNT10A, WNT10B, WNT11, WNT16, WNT2, WNT2B, WNT3, WNT3A, WNT4, WNT5A, WNT5B, WNT6, WNT7A, WNT7B, WNT8A, WNT8B, WNT9A, WNT9B, XCL1, XCL2, XDH, YARS1, YWHAZ, ZFC3H1, ZG16B, ZNF446, ZNF649, ZP3, ZSWIM5

Column: ncomms13602-s2.xlsx-6h_analysis-Gene_Name
Caption: Supplementary Data 1Processed MS data and complete gene lists that are depicted in Fig.5b and c
Genes (253): ACTBL2, ACTG1, ACTN1, ACTN4, ADA, ADAM10, ADAM15, ADAMTS7, ADAMTS8, ADAR, ADISSP, AEBP1, AGRN, AIMP1, AKR1A1, AKR1B1, ALAD, ALDOA, ALPL, ANOS1, APOE, APOH, APP, APPL1, ARG1, ARHGDIA, ASAH1, ATRN, ATXN10, AZGP1, B2M, C1QBP, C1QTNF4, CA2, CALCA, CAT, CCN2, CD109, CD59, CD9, CFDP1, CFI, CFL1, CFL2, CKB, CLEC11A, CLIC1, CLU, CNPY2, COL14A1, COL18A1, COL1A1, COL1A2, COL6A2, COPA, CPNE3, CPPED1, CPS1, CPSF6, CPSF7, CPVL, CPXM1, CST3, CSTA, CSTB, CTSB, CTSC, CTSD, CTSL, CTSV, CTSZ, CXADR, CXCL12, CXCL5, CYTL1, DAG1, DDB1, DPYSL3, EEF1A1, EFEMP1, EIF2A, EIF2AK2, ENO1, ENO2, ENO3, F11R, FABP3, FAU, FBLN1, FGF19, FGF2, FLT1, FN1, FSTL1, GAL, GATD3, GCA, GCAT, GCHFR, GCSH, GDF15, GFUS, GGH, GNB2, GPC1, GPC2, GPC3, GPC4, GPC6, GPI, GPX3, GRPEL1, GSTP1, GUSB, HAPLN3, HDGF, HDGFL2, HDGFL3, HMGB2, HPD, HPRT1, HPX, HSPA8, HSPB1, HSPD1, HSPG2, IDE, IFT25, IGF2BP1, IGF2BP2, IGF2BP3, IGF2R, IGFBP2, IGFBP4, IGFBP6, IL17C, IRF2BPL, JAM3, KRT18, KRT2, KRT23, LAMA1, LAMA5, LAMB1, LAMC1, LEFTY1, LEFTY2, LGALS1, LGALS3BP, LMAN2, LOXL2, LTBP1, LTBP4, LYZ, MAN2B1, MCAM, MDH1, MFGE8, MIF, MMP25, MSN, NAXE, NECTIN2, NELL2, NUCB1, OGN, PCOLCE, PCOLCE2, PCSK1, PCSK1N, PCSK9, PDGFA, PLA2G3, PLAU, PLTP, PODXL, PODXL2, PPIA, PPT1, PRDX1, PRDX4, PRDX5, PRDX6, PROCR, PROM1, PRSS8, PSAP, PTN, PTX3, PXDN, RACK1, RBMX, RBMXL1, RBP4, RDX, RNASET2, S100A11, S100A13, S100A8, S100A9, SDCBP, SELENBP1, SEMA3F, SEMA4C, SERPINA12, SERPINA5, SERPINB1, SERPINB6, SERPINB9, SERPINC1, SERPINE2, SERPINF1, SERPING1, SERPINH1, SERPINI1, SFN, SFRP1, SFRP2, SH3BGRL, SH3BGRL2, SH3BGRL3, SMARCA4, SOD1, SOD3, SORD, SORL1, SPARC, SPINT1, SPON1, STC1, STC2, TAC1, TCN2, TF, TGFBI, THBS1, THBS4, TIMM8B, TIMP1, TIMP2, TNFRSF12A, TPI1, TPT1, TST, TSTD1, TTR, UBA52, VASN, VCAN, WFDC2, XDH, YARS1, YWHAZ

Column: ncomms13602-s2.xlsx-24h_analysis-Gene_Name
Caption: Supplementary Data 1Processed MS data and complete gene lists that are depicted in Fig.5b and c
Genes (270): ACTBL2, ACTG1, ACTN1, ACTN4, ADA, ADAM10, ADAM15, ADAMTS19, ADAMTS7, ADAMTS8, ADAR, ADISSP, AEBP1, AGA, AGRN, AIMP1, AKR1A1, AKR1B1, ALAD, ALDOA, ALPL, ANOS1, APOE, APOH, APP, APPL1, ARG1, ARHGDIA, ASAH1, ATRN, ATXN10, AZGP1, B2M, BTD, C1QBP, CA2, CALCA, CAT, CCN2, CD109, CD59, CD9, CER1, CFAP298, CFDP1, CFI, CFL1, CFL2, CKB, CLEC11A, CLIC1, CLU, CNOT1, CNPY2, COL14A1, COL18A1, COL1A1, COL1A2, COL6A2, COPA, CPE, CPNE3, CPOX, CPPED1, CPS1, CPSF6, CPSF7, CPVL, CPXM1, CST3, CSTA, CSTB, CTSB, CTSC, CTSD, CTSL, CTSV, CTSZ, CXADR, CXCL12, CXCL5, CYTL1, DAG1, DDB1, DKK1, DPYSL3, EEF1A1, EFEMP1, EIF2A, EIF2AK2, ENO1, ENO2, ENO3, F11R, FABP3, FAU, FBLN1, FGF19, FGF2, FLT1, FN1, FSTL1, FUCA2, GAL, GATD3, GCA, GCAT, GCHFR, GCLC, GCSH, GDF1, GDF15, GFUS, GGH, GNB2, GPC1, GPC2, GPC3, GPC4, GPC6, GPI, GPRC5B, GPX3, GRPEL1, GSTP1, GUSB, HAPLN3, HDGF, HDGFL2, HDGFL3, HMGB2, HPD, HPRT1, HPX, HSPA8, HSPB1, HSPD1, HSPG2, HTRA1, IDE, IFT25, IGF2BP1, IGF2BP2, IGF2BP3, IGF2R, IGFBP2, IGFBP4, IGFBP6, IL17C, IRF2BPL, JAM3, KLHL7, KRT18, KRT2, KRT23, LAMA1, LAMA5, LAMB1, LAMC1, LEFTY1, LEFTY2, LGALS1, LGALS3BP, LMAN2, LOXL2, LTBP1, LTBP4, LYZ, MAN2B1, MCAM, MDH1, MFGE8, MIF, MMP25, MSN, NAMPT, NAXE, NECTIN2, NELL2, NODAL, NUCB1, OGN, PCOLCE, PCSK1, PCSK1N, PCSK9, PDGFA, PLA2G3, PLAU, PLTP, PODXL, PODXL2, PPIA, PPT1, PRDX1, PRDX4, PRDX5, PRDX6, PROCR, PROM1, PRSS8, PSAP, PTN, PTX3, PXDN, RACK1, RBMX, RBMXL1, RBP4, RDX, RNASET2, S100A11, S100A13, S100A8, SDCBP, SELENBP1, SEMA3F, SEMA4C, SERPINA12, SERPINA5, SERPINB1, SERPINB6, SERPINB9, SERPINC1, SERPINE1, SERPINE2, SERPINF1, SERPING1, SERPINH1, SERPINI1, SFN, SFRP1, SFRP2, SH3BGRL, SH3BGRL2, SH3BGRL3, SMARCA4, SNCA, SOD1, SOD3, SORD, SORL1, SPARC, SPINT1, SPON1, STC1, STC2, TAC1, TCN2, TF, TFAM, TFRC, TGFBI, THBS1, THBS4, TIMM8B, TIMP1, TIMP2, TNFRSF12A, TPI1, TPT1, TST, TSTD1, TTR, UBA52, VASN, VCAN, WFDC2, YARS1, YWHAZ

Column: ncomms13602-s2.xlsx-Results_VennDiagramm-common
Caption: Supplementary Data 1Processed MS data and complete gene lists that are depicted in Fig.5b and c
Genes (261): ACTB, ACTBL2, ACTG1, ACTN1, ACTN4, ADA, ADAM10, ADAM15, ADAMTS7, ADAMTS8, ADAR, ADISSP, AEBP1, AGRN, AIMP1, AKR1A1, AKR1B1, ALAD, ALDOA, ALPL, ANOS1, ANXA2, APOE, APOH, APP, APPL1, ARG1, ARHGDIA, ASAH1, ATRN, ATXN10, AZGP1, B2M, C1QBP, CA2, CALCA, CAT, CCN2, CD109, CD59, CD9, CFDP1, CFI, CFL1, CFL2, CKB, CLEC11A, CLIC1, CLU, CNPY2, COL14A1, COL18A1, COL1A1, COL1A2, COL6A2, COPA, CPNE3, CPPED1, CPS1, CPSF6, CPSF7, CPVL, CPXM1, CRIPTO, CST3, CSTA, CSTB, CTSB, CTSC, CTSD, CTSL, CTSV, CTSZ, CXADR, CXCL12, CXCL5, CYTL1, DAG1, DDB1, DPYSL3, EEF1A1, EFEMP1, EIF2A, EIF2AK2, ENO1, ENO2, ENO3, EZR, F11R, FABP3, FAU, FBLN1, FGF19, FGF2, FLT1, FN1, FSTL1, GAL, GALM, GATD3, GCA, GCAT, GCHFR, GCSH, GDF15, GDF3, GFUS, GGH, GNB2, GOLM1, GPC1, GPC2, GPC3, GPC4, GPC6, GPI, GPX3, GRPEL1, GSTP1, GUSB, HAPLN3, HDGF, HDGFL2, HDGFL3, HMGB1, HMGB2, HPD, HPRT1, HPX, HSPA8, HSPB1, HSPD1, HSPG2, IDE, IFT25, IGF2BP1, IGF2BP2, IGF2BP3, IGF2R, IGFBP2, IGFBP4, IGFBP6, IL17C, IRF2BPL, JAM3, KRT18, KRT2, KRT23, LAMA1, LAMA5, LAMB1, LAMC1, LEFTY1, LEFTY2, LGALS1, LGALS3BP, LMAN2, LOXL2, LTBP1, LTBP4, LYZ, MAN2B1, MCAM, MDH1, MFGE8, MIF, MMP25, MSN, NAXE, NECTIN2, NELL2, NLGN4X, NUCB1, OGN, PCOLCE, PCSK1, PCSK1N, PCSK9, PDGFA, PLA2G3, PLAU, PLTP, PODXL, PODXL2, POTEE, PPIA, PPT1, PRDX1, PRDX4, PRDX5, PRDX6, PROCR, PROM1, PRSS8, PSAP, PTN, PTX3, PXDN, QSOX1, RACK1, RBMX, RBMXL1, RBP4, RDX, RNASET2, S100A11, S100A13, S100A8, SDCBP, SELENBP1, SEMA3F, SEMA4C, SERPINA12, SERPINA5, SERPINB1, SERPINB6, SERPINB9, SERPINC1, SERPINE2, SERPINF1, SERPING1, SERPINH1, SERPINI1, SFN, SFRP1, SFRP2, SH3BGRL, SH3BGRL2, SH3BGRL3, SMARCA4, SOD1, SOD3, SORD, SORL1, SPARC, SPINT1, SPON1, STC1, STC2, TAC1, TCN2, TF, TFG, TGFBI, THBS1, THBS4, TIMM8B, TIMP1, TIMP2, TNFRSF12A, TPI1, TPT1, TST, TSTD1, TTR, UBA52, VASN, VCAN, WFDC2, YARS1, YWHAZ

Column: ncomms13602-s2.xlsx-Results_VennDiagramm-24h_only
Caption: Supplementary Data 1Processed MS data and complete gene lists that are depicted in Fig.5b and c
Genes (21): ADAMTS19, AGA, BTD, CER1, CFAP298, CNOT1, CPE, CPOX, DKK1, FUCA2, GCLC, GDF1, GPRC5B, HTRA1, KLHL7, NAMPT, NODAL, SERPINE1, SNCA, TFAM, TFRC
